Paper: PMC3946308
Source: Rummagene, which extracts columns of genes from supplementary tables. Genes are given as human symbols even where the study used another organism, and not in the table's order.

Column: v1.xml-Table_2-Gene_Symbol
Genes (26): AKT3, ATM, BRCA1, BRCA2, CCND1, CCND2, CCND3, CCNE1, CDK4, CDK6, EGFR, ERBB2, FBXW7, IGF1R, JAK2, KRAS, LRP1B, MCL1, MYC, NF1, PIK3CA, PIK3R1, PTEN, RB1, RPTOR, TP53
